Paper: PMC6937869
Gene lists read by software from the paper's tables and supplementary files (Rummagene). Names were converted to human gene symbols, whatever the organism studied; row order is not kept.

Column: fimmu-10-02964.nxml--Gene
Caption: 19q13.42 showed associations while not remained significant after correcting with FDR or Bonferroni correction (**Table 2**)  Associated genes in gene-based analysis (hypergeometric distribution and SKAT-O methods) in different Finnish sarcoidosis subgroups based on disease prognosis (persistent, resolved) and HLA markers (HLA+ = HLA-DRB1*03:01 and/or HLA-DRB1*04:01-DPB1*04:01; HLA– = without either of the markers)CELSR2AADACL3C1orf158SMG5E2F2TTNLTBP1RASGRP3KIFC2NUP188DBX1KRT77MYO9BZNF574LAIR1LILRB4KIR3DL1, KIR3DS1MN1FBXO7SYN2OR52L1DDX52ZNF180RP1L1ADCK5ZNF280A
Genes (25): OR52L1, LTBP1, CELSR2, FBXO7, ZNF280A, SYN2, RP1L1, DDX52, E2F2, AADACL3, MYO9B, RASGRP3, TTN, DBX1, LILRB4, CFAP107, MN1, NUP188, ADCK5, KRT77, ZNF180, KIFC2, SMG5, LAIR1, ZNF574
